Paper: PMC10994876
Source: Rummagene, which extracts columns of genes from supplementary tables. Genes are given as human symbols even where the study used another organism, and not in the table's order.

Column: 253_2024_Article_13122.nxml-Table_1-Gene_symbol
Genes (10): ACTB BAX CCN1 CCN2 MTOR MYC PTEN RPS6KB1 TSC1 YAP1
